Source: Rummagene, which extracts columns of genes from supplementary tables. Genes are given as human symbols even where the study used another organism, and not in the table's order.

Genes (9): ANGPTL4, CCND1, DDIT4, EPHA2, FADS2, ITGB4, MMP1, OLR1, SCD
Column: FNR-68-10689.nxml-Table_1-Gene; FNR-68-10689-s1.docx-3-Gene_name

Paper: PMC11227262
